Gene lists read by software from the paper's tables and supplementary files (Rummagene). Names were converted to human gene symbols, whatever the organism studied; row order is not kept.

Genes (12): C12orf57 C2 C3 C4A C5 C6 C7 C9 H1-0 HMX1 HSPB8 RLN2
Column: JGRD-124-3259.nxml--C_H
Caption: are detected by a break regression model (Mudelsee, 2009). The highest arrival rate of 13.**4**  Vb Clustering (C) and Hiatus (H) Periods 1959–2016, With Beginning and End Dates, Duration, Mean Interarrival Times T, Number of Arrivals, and the Ratio (fR) of Arrival Rates and the Mean Rate of 9.77 year−1C1C2C3C4C5C6C7C8C9C10C11H1H2H3H4H5H6H7H8H9H10H11

Paper: PMC6559292
